Paper: PMC8218487 (part 2 of 2)
Source: Rummagene, which extracts columns of genes from supplementary tables. Genes are given as human symbols even where the study used another organism, and not in the table's order.

Column: 12915_2021_1056_MOESM9_ESM.txt--Human_Placenta_Marker
Caption: HPGs [31] was examined for differential expression between the two species. Out of the 1**9**  Additional file 9. DE results of human versus rhesus bulk placenta (190 HPGs)
Genes (181): AADACL2, AADACL3, ACKR2, ADAM12, ADAMTS18, ADAMTS20, ADAMTS6, ADAMTSL4, ADGRG6, ALAS2, ALPP, ANKRD33, ANO2, AOC1, APLNR, ARMS2, ATG9B, ATP6V1B1, BMP1, BPGM, C1QTNF6, CALHM4, CAPN6, CEACAM8, CGA, CGB5, CGB8, CHAT, CLDN19, CRH, CSF3R, CSH1, CSH2, CSHL1, CYP11A1, CYP19A1, DACT2, DKK1, DLK1, DLX3, DPPA2, DUSP9, EBI3, EGFL6, EPB42, EPYC, ERVFRD-1, ERVMER34-1, ERVV-1, ERVV-2, ERVW-1, EXPH5, EZHIP, FBN2, FCGR2B, FHDC1, FLT1, FOXI3, FSTL3, FURIN, GCM1, GDF15, GH2, GJA5, GJB7, GLDC, GPC3, GPR78, HAPLN1, HBG1, HBG2, HBM, HLA-G, HS3ST3B1, HSD17B1, HSD3B1, HTRA4, IDO2, IFIT1B, IGF2, IGF2BP1, IGF2BP3, IGFBP1, IL1RAP, IL22RA2, IL33R, INHA, INHBA, INSL4, ISM2, KISS1, KL, KRABD1, KRT24, KRTAP26-1, KRTAP5-6, LAIR2, LAMB4, LEP, LGALS13, LGALS14, LGALS16, LIN28B, LNPEP, LRRC15, LRRC36, LUM, LVRN, LY6G6C, LYPD5, MAGEA10, MAGEA4, MAGEA8, MAN1A2, MMP11, MORC4, MORN3, MYH13, NAA11, NFE2L3, NLRP10, NNAT, NOTUM, NOX5, NPW, ODAPH, OLAH, P2RY6, PAEP, PAGE4, PAPPA, PAPPA2, PEG10, PGF, PHLDA2, PLAC1, PRG2, PSG1, PSG11, PSG2, PSG3, PSG4, PSG5, PSG6, PSG7, PSG8, PSG9, PSKH2, PTGES, RASA1, RTL1, SEMA3B, SERPINE2, SH2D5, SH3TC2, SIGLEC6, SLC13A4, SLC22A11, SLC2A1, SLC52A1, SPESP1, SPTLC3, STRA6, STS, SVEP1, SYNPO, TAC3, TBX4, TFPI2, TINCR, TRIM40, TRIM60, TRIM64, TRIM64B, TRIML2, VGLL1, VGLL3, WNT3A, XAGE2, XAGE3, ZNF777

Column: 12915_2021_1056_MOESM9_ESM.txt--GeneID
Caption: HPGs [31] was examined for differential expression between the two species. Out of the 1**9**  Additional file 9. DE results of human versus rhesus bulk placenta (190 HPGs)
Genes (183): AADACL2, AADACL3, ACKR2, ADAM12, ADAMTS18, ADAMTS20, ADAMTS6, ADAMTSL4, ADGRG6, ALAS2, ALPP, ANKRD33, ANO2, AOC1, APLNR, ARMS2, ATG9B, ATP6V1B1, BMP1, BPGM, C1QTNF6, CALHM4, CAPN6, CEACAM8, CGA, CGB5, CGB8, CHAT, CLDN19, CRH, CSF3R, CSH1, CSH2, CSHL1, CYP11A1, CYP19A1, DACT2, DKK1, DLK1, DLX3, DPPA2, DUSP9, EBI3, EGFL6, EPB42, EPYC, ERVFRD-1, ERVMER34-1, ERVV-1, ERVV-2, ERVW-1, EXPH5, EZHIP, FBN2, FCGR2B, FHDC1, FLT1, FOXI3, FSTL3, FURIN, GCM1, GDF15, GH2, GJA5, GJB7, GLDC, GPC3, GPR78, HAPLN1, HBG1, HBG2, HBM, HLA-G, HS3ST3B1, HSD17B1, HSD3B1, HTRA4, IDO2, IFIT1B, IGF2, IGF2BP1, IGF2BP3, IGFBP1, IL1RAP, IL22RA2, IL33R, INHA, INHBA, INSL4, ISM2, KISS1, KL, KRABD1, KRT24, KRTAP26-1, KRTAP5-6, LAIR2, LAMB4, LEP, LGALS13, LGALS14, LGALS16, LIN28B, LNPEP, LRRC15, LRRC36, LUM, LVRN, LY6G6C, LYPD5, MAGEA10, MAGEA4, MAGEA8, MAN1A2, MMP11, MORC4, MORN3, MYH13, NAA11, NFE2L3, NLRP10, NNAT, NOTUM, NPW, ODAPH, OLAH, P2RY6, PAEP, PAGE4, PAPPA, PAPPA2, PEG10, PGF, PHLDA2, PLAC1, PRG2, PSG1, PSG11, PSG2, PSG3, PSG4, PSG5, PSG6, PSG7, PSG8, PSG9, PSKH2, PTGES, RASA1, RTL1, SCYGR3, SCYGR5, SEMA3B, SERPINE2, SH2D5, SH3TC2, SIGLEC6, SLC13A4, SLC22A11, SLC2A1, SLC52A1, SPESP1, SPTLC3, STRA6, STS, SVEP1, SYNPO, SYSRN, TAC3, TBX4, TFPI2, TINCR, TRIM40, TRIM60, TRIM64, TRIM64B, TRIML2, VGLL1, VGLL3, WNT3A, XAGE2, XAGE3, ZNF777

Column: 12915_2021_1056_MOESM9_ESM.txt--Gene_name_x
Caption: HPGs [31] was examined for differential expression between the two species. Out of the 1**9**  Additional file 9. DE results of human versus rhesus bulk placenta (190 HPGs)
Genes (184): AADACL2, AADACL3, ACKR2, ADAM12, ADAMTS18, ADAMTS20, ADAMTS6, ADAMTSL4, ADGRG6, ALAS2, ALPP, ANKRD33, ANO2, AOC1, APLNR, ARMS2, ATG9B, ATP6V1B1, BMP1, BPGM, C1QTNF6, CALHM4, CAPN6, CEACAM8, CGA, CGB5, CGB8, CHAT, CLDN19, CRH, CSF3R, CSH1, CSH2, CSHL1, CYP11A1, CYP19A1, DACT2, DKK1, DLK1, DLX3, DPPA2, DUSP9, EBI3, EGFL6, EPB42, EPYC, ERVFRD-1, ERVMER34-1, ERVV-1, ERVV-2, ERVW-1, EXPH5, EZHIP, FBN2, FCGR2B, FHDC1, FLT1, FOXI3, FSTL3, FURIN, GCM1, GDF15, GH2, GJA5, GJB7, GLDC, GPC3, GPR78, HAPLN1, HBG1, HBG2, HBM, HLA-G, HS3ST3B1, HSD17B1, HSD3B1, HTRA4, IDO2, IFIT1B, IGF2, IGF2BP1, IGF2BP3, IGFBP1, IL1RAP, IL22RA2, IL33R, INHA, INHBA, INSL4, ISM2, KISS1, KL, KRABD1, KRT24, KRTAP26-1, KRTAP5-6, LAIR2, LAMB4, LEP, LGALS13, LGALS14, LGALS16, LIN28B, LNPEP, LRRC15, LRRC36, LUM, LVRN, LY6G6C, LYPD5, MAGEA10, MAGEA4, MAGEA8, MAN1A2, MMP11, MORC4, MORN3, MYH13, NAA11, NFE2L3, NLRP10, NNAT, NOTUM, NOX5, NPW, ODAPH, OLAH, P2RY6, PAEP, PAGE4, PAPPA, PAPPA2, PEG10, PGF, PHLDA2, PLAC1, PRG2, PSG1, PSG11, PSG2, PSG3, PSG4, PSG5, PSG6, PSG7, PSG8, PSG9, PSKH2, PTGES, RASA1, RTL1, SCYGR3, SCYGR5, SEMA3B, SERPINE2, SH2D5, SH3TC2, SIGLEC6, SLC13A4, SLC22A11, SLC2A1, SLC52A1, SPESP1, SPTLC3, STRA6, STS, SVEP1, SYNPO, SYSRN, TAC3, TBX4, TFPI2, TINCR, TRIM40, TRIM60, TRIM64, TRIM64B, TRIML2, VGLL1, VGLL3, WNT3A, XAGE2, XAGE3, ZNF777

Column: 12915_2021_1056_MOESM9_ESM.txt--Macaque_gene_name
Caption: HPGs [31] was examined for differential expression between the two species. Out of the 1**9**  Additional file 9. DE results of human versus rhesus bulk placenta (190 HPGs)
Genes (142): AADACL2, AADACL3, ACKR2, ADAM12, ADAMTS18, ADAMTS20, ADAMTS6, ADAMTSL4, ADGRG6, ALAS2, ALPI, ANKRD33, AOC1, APLNR, ATG9B, ATP6V1B1, BMP1, BPGM, C1QTNF6, CALHM4, CAPN6, CD59, CEACAM8, CGA, CHAT, CLDN19, CRH, CSF3R, CYP11A1, CYP19A1, DACT2, DKK1, DLK1, DLX3, DUSP9, EGFL6, EPB42, EPYC, ERVFRD-1, ERVMER34-1, ERVW-1, EXPH5, EZHIP, FBN2, FCGR2B, FHDC1, FLT1, FOXI3, FURIN, GCM1, GDF15, GJA5, GLDC, GPC3, GPR78, HAPLN1, HBM, HS3ST3B1, HSD17B1, HSD3B1, HTRA4, IDO2, IGF2, IGF2BP1, IGF2BP3, IGFBP1, IL1RAP, IL22RA2, IL33R, INHA, INHBA, INSL4, ISM2, KISS1, KL, KRT24, LAMB4, LEP, LGALS13, LIN28B, LNPEP, LRRC15, LRRC36, LUM, LVRN, LY6G6C, LYPD5, MAGEA10, MAGEA4, MAGEA8, MAN1A2, MMP11, MORC4, MORN3, MYH13, NAA11, NDST1, NFE2L3, NLRP10, NOTUM, NOX5, NPW, OLAH, P2RY6, PAEP, PAGE4, PAPPA, PAPPA2, PEG10, PGF, PHLDA2, PLAC1, PSKH2, PTGES, RASA1, RTL1, SEMA3B, SERPINE2, SH2D5, SH3TC2, SIGLEC6, SLC13A4, SLC2A1, SLC52A1, SPESP1, SPTLC3, STRA6, STS, SVEP1, TAC3, TBX4, TCAF2, TFPI2, TRIM40, TRIM60, TRIML2, VGLL1, VGLL3, WNT3A, XAGE2, XAGE3, ZNF777

Column: 12915_2021_1056_MOESM17_ESM.txt--Gene_name; 12915_2021_1056_MOESM17_ESM.txt--GeneID
Caption: both human and rhesus sequences of all genes examined, with noted exceptions (Additional file **17**)  Additional file 17. Primer details
Genes (33): BMP1, CDH1, CGA, EGFR, ENPEP, ERVFRD-1, ERVV-1, ERVV-2, ERVW-1, GAPDH, GCM1, GULP1, HPRT1, IGF2, KRT7, LEPR, LIFR, LIPF, LVRN, MMP2, NCAM1, NGF, NOS3, PAPPA, PAPPA2, PGF, PTPRC, SDC1, SP1, TBP, TERT, TP63, VIM
